Paper: PMC11867528
Gene lists read by software from the paper's tables and supplementary files (Rummagene). Names were converted to human gene symbols, whatever the organism studied; row order is not kept.

Column: main.nxml-Table_3-Genes
Genes (18): AFAP1L2, ARMC1, ATP6V1A, CD53, CHIC2, CILP, CLNS1A, CTNND1, DDX52, ETF1, HEATR5B, HNRNPD, IGFBP3, NLK, PPP1CC, PTPN9, SERTAD4, SYNGR1
